Paper: PMC10828549
Source: Rummagene, which extracts columns of genes from supplementary tables. Genes are given as human symbols even where the study used another organism, and not in the table's order.

Column: mmc7.xlsx-WTJAK2V617F_vs_WTJAK2WT-Ligand_protein_name
Genes (155): ADGRE5, ADIPOQ, ADM, ALOX5, ANXA1, APP, BMP2, BMP7, BMPR2, C3, CADM3, CAMP, CCL11, CCL15, CCL18, CCL23, CCL27, CCL3, CCL3L1, CCL4, CCL4L2, CD177, CD200, CD226, CD28, CD38, CD47, CD52, CD72, CD83, CD96, CDH1, CEACAM1, CEACAM5, CEACAM6, CEACAM8, CKLF, CLEC2D, COL11A1, COL12A1, COL14A1, COL16A1, COL1A1, COL1A2, COL27A1, COL2A1, COL3A1, COL4A1, COL4A2, COL5A1, COL5A2, COL5A3, COL6A1, COL6A2, COL6A3, COL8A1, COPA, CRLF2, CSF1, CX3CL1, CXCL12, CXCL16, DLL3, EFNA5, EFNB1, ENTPD1, ERFE, ESAM, F10, FAM3C, FASLG, FGF18, FGF2, FGF3, FGF7, FGFR2, FN1, GAS6, GRN, HGF, HLA-E, ICAM2, ICAM4, ICOSLG, IFNG, IGF1, IL15, IL15RA, IL18, IL1B, IL1RN, IL34, IL4, IL6, IL7, ITGAL, JAG1, JAG2, KITLG, L1CAM, LAMC1, LCK, LIF, LTA, LTB, MDK, MIF, MMP2, NAMPT, NCAM1, NECTIN3, OGN, OMD, OSM, PDGFA, PENK, PGF, PODXL, PROS1, PTPRC, RPS19, RSPO2, RSPO3, SELL, SELP, SEMA3C, SEMA3F, SEMA4A, SEMA4C, SEMA4D, SEMA7A, SIRPG, SPN, SPP1, TGFB1, TGFB3, THBS1, THY1, TIMP1, TNC, TNF, TNFRSF11B, TNFSF10, TNFSF12, TNFSF13B, TNFSF14, TNFSF9, TSLP, VCAM1, VEGFA, VEGFB, VTN, WNT4, WNT5A, XPR1

Column: mmc7.xlsx-WTJAK2V617F_vs_WTJAK2WT-Receptor_protein_name
Genes (122): ACKR3, ACKR4, ADGRG5, ADORA2A, ADORA2B, ADORA3, ADRB2, ALOX5AP, ANTXR1, AXL, BMPR1A, C3AR1, C5AR1, CCR1, CCR10, CCR2, CCR5, CD1D, CD200R1, CD209, CD22, CD24, CD34, CD44, CD47, CD55, CD74, CD86, CD8A, CEACAM1, CEACAM6, CEACAM8, CLEC2D, CRLF2, CSF1R, CX3CR1, CXCR3, CXCR4, CXCR6, DAG1, DPP4, EGFR, EPHA2, EPHB2, EPOR, ESAM, FAS, FCER2, FFAR2, FGFR1, FGFR2, FGFRL1, FPR1, FPR2, FZD1, FZD2, FZD5, FZD6, HLA-C, HLA-DRB1, ICAM1, ICOS, IDE, IGF1R, IL15RA, KIT, KLRB1, KLRC1, KLRC2, KLRK1, L1CAM, LAMP1, LGR5, LIFR, LRP1, LRP6, LTBR, MET, MRGPRX1, MRGPRX2, NECTIN3, NOTCH1, NOTCH2, NOTCH3, NRP1, NRP2, OSMR, PDGFRA, PECAM1, PGRMC2, PLAUR, PLXNB2, PLXNC1, PLXND1, PTGER4, PTPRS, PVR, RIPK1, SELL, SELPLG, SEMA4C, SEMA4D, SIGLEC10, SIRPA, SLAMF1, SLC7A1, SMO, SORL1, SORT1, TFRC, TGFBR3, TNFRSF10B, TNFRSF10C, TNFRSF10D, TNFRSF13B, TNFRSF13C, TNFRSF17, TNFRSF1A, TNFRSF1B, TNFRSF25, TNFSF10, VSIR

Column: mmc7.xlsx-Gli1KOJAK2V617F_vs_Gli1KOJAK2WT-Ligand_protein_name
Genes (173): ADGRE5, ADIPOQ, ADM, ALOX5, ANGPT1, ANGPT4, ANXA1, APP, BMP2, BMPR2, BTC, C3, CADM1, CADM3, CAMP, CCL11, CCL15, CCL17, CCL18, CCL19, CCL23, CCL27, CCL3, CCL3L1, CCL4, CCL4L2, CD177, CD200, CD28, CD38, CD47, CD52, CD72, CD83, CDH1, CEACAM1, CEACAM5, CEACAM6, CEACAM8, CKLF, CLEC2D, COL11A1, COL12A1, COL14A1, COL15A1, COL16A1, COL18A1, COL1A1, COL1A2, COL27A1, COL3A1, COL4A1, COL4A2, COL5A1, COL5A2, COL5A3, COL6A1, COL6A2, COL6A3, COL6A5, COL8A1, COPA, CRLF2, CRTAM, CSF1, CSF2, CX3CL1, CXCL12, CXCL13, CXCL16, CXCL9, DLL1, DLL3, EFNA4, EFNA5, EFNB1, EFNB2, ENTPD1, EPHB4, ERFE, ESAM, F10, FAM3B, FAM3C, FASLG, FGF2, FGF3, FGF7, FGFR2, FN1, GAS6, GRN, HGF, HLA-E, ICAM2, ICAM4, ICOSLG, IFNG, IGF1, IL15, IL15RA, IL18, IL1B, IL1RN, IL34, IL4, IL6, IL7, ITGAL, JAG1, JAM3, KITLG, L1CAM, LAMC1, LCK, LIF, LTB, MDK, MIF, MMP2, NAMPT, NCAM1, NECTIN1, NECTIN3, OGN, OMD, OSM, PDGFA, PDGFB, PGF, PODXL, PROS1, PTHLH, PTN, PTPRC, RARRES2, RPS19, RSPO2, RSPO3, SELL, SELP, SEMA3C, SEMA4A, SEMA4C, SEMA4D, SEMA7A, SIRPG, SPN, SPP1, TGFB1, TGFB2, TGFB3, THBS1, THY1, TIMP1, TNC, TNF, TNFRSF11A, TNFRSF11B, TNFRSF14, TNFSF10, TNFSF12, TNFSF13B, TNFSF14, TNFSF9, TSLP, VCAM1, VEGFA, VEGFB, VTN, WNT4, WNT5A, XPR1

Column: mmc7.xlsx-Gli1KOJAK2V617F_vs_Gli1KOJAK2WT-Receptor_protein_name
Genes (148): ACKR1, ACKR3, ACKR4, ACVR1, ADGRG5, ADORA2A, ADORA2B, ADORA3, ADRB2, ALOX5AP, ANTXR1, AXL, BMPR1A, BTLA, C3AR1, C5AR1, CADM1, CCR1, CCR10, CCR2, CCR5, CCR7, CCRL2, CD160, CD1D, CD200R1, CD209, CD22, CD24, CD34, CD40, CD44, CD47, CD55, CD74, CD86, CD8A, CD96, CEACAM1, CEACAM6, CEACAM8, CELSR2, CLEC2D, CMKLR1, CNR2, CRLF2, CSF1R, CSF2RA, CX3CR1, CXCR3, CXCR4, CXCR6, DAG1, DPP4, EFNB2, EGFR, EPHA2, EPHB2, EPHB4, EPHB6, EPOR, ESAM, F11R, FAS, FCER2, FCGR2A, FFAR2, FGFR1, FGFR2, FGFRL1, FPR1, FPR2, FZD1, FZD2, FZD5, FZD8, HLA-C, HLA-DRB1, ICAM1, ICOS, IDE, IGF1R, IL15RA, JAM3, KIT, KLRB1, KLRC1, KLRC2, KLRK1, L1CAM, LAMP1, LGR4, LGR5, LIFR, LRP1, LRP5, LRP6, LTBR, MET, MRGPRX2, NECTIN1, NECTIN3, NOTCH1, NOTCH2, NOTCH3, NRP1, NRP2, OSMR, P2RY6, PDGFRA, PDGFRB, PECAM1, PGRMC2, PLAUR, PLXNB2, PLXNC1, PLXND1, PTGER4, PTH1R, PTPRS, RIPK1, SELL, SELPLG, SEMA4C, SEMA4D, SIGLEC10, SIRPA, SLC7A1, SMO, SORL1, SORT1, TEK, TFRC, TGFBR3, TNFRSF10B, TNFRSF10C, TNFRSF10D, TNFRSF13B, TNFRSF13C, TNFRSF14, TNFRSF17, TNFRSF1A, TNFRSF1B, TNFRSF25, TNFRSF9, TNFSF10, TNFSF11, VSIR

Column: mmc7.xlsx-Gli1KOJAK2WT_vs_WTJAK2WT-Ligand_protein_name
Genes (157): ADGRE5, ADIPOQ, ALOX5, ANGPT1, ANGPT4, ANXA1, APP, BMP2, BMPR2, BTC, C3, CADM1, CADM3, CAMP, CCL11, CCL15, CCL18, CCL23, CCL27, CCL3, CCL3L1, CCL4, CCL4L2, CD177, CD200, CD28, CD38, CD47, CD52, CD72, CD83, CDH1, CEACAM1, CEACAM5, CEACAM6, CEACAM8, CKLF, CLEC2D, COL11A1, COL12A1, COL14A1, COL15A1, COL16A1, COL1A1, COL1A2, COL27A1, COL3A1, COL4A1, COL4A2, COL5A1, COL5A2, COL5A3, COL6A1, COL6A2, COL6A3, COL8A1, COPA, CRLF2, CRTAM, CSF1, CSF2, CX3CL1, CXCL12, CXCL16, CXCL9, DLL1, EFNA4, EFNA5, EFNB1, EFNB2, ENTPD1, EPHB4, ESAM, F10, FAM3B, FAM3C, FASLG, FGF2, FGF3, FGF7, FGFR2, FN1, GAS6, GRN, HGF, HLA-E, ICAM2, ICAM4, ICOSLG, IFNG, IGF1, IL15, IL15RA, IL18, IL1B, IL1RN, IL34, IL4, IL6, IL7, ITGAL, JAG1, JAM3, KITLG, L1CAM, LAMC1, LCK, LIF, LTB, MDK, MIF, MMP2, NAMPT, NCAM1, OGN, OMD, OSM, PDGFA, PDGFB, PGF, PROS1, PTPRC, RARRES2, RPS19, RSPO2, RSPO3, SELL, SELP, SEMA3C, SEMA4A, SEMA4C, SEMA4D, SEMA7A, SIRPG, SPN, SPP1, TGFB1, TGFB3, THBS1, THY1, TIMP1, TNC, TNF, TNFRSF11B, TNFSF10, TNFSF12, TNFSF13B, TNFSF14, TNFSF9, TSLP, VCAM1, VEGFA, VEGFB, VTN, WNT4, WNT5A, XPR1

Column: mmc7.xlsx-Gli1KOJAK2WT_vs_WTJAK2WT-Receptor_protein_name
Genes (131): ACKR3, ACKR4, ACVR1, ADGRG5, ADORA2A, ADORA2B, ADRB2, ALOX5AP, ANTXR1, AXL, BMPR1A, C5AR1, CADM1, CCR1, CCR10, CCR2, CCR5, CD1D, CD200R1, CD209, CD22, CD24, CD34, CD44, CD47, CD55, CD74, CD86, CD8A, CEACAM1, CEACAM6, CEACAM8, CELSR2, CLEC2D, CMKLR1, CNR2, CRLF2, CSF1R, CSF2RA, CX3CR1, CXCR3, CXCR4, CXCR6, DAG1, DPP4, EFNB2, EGFR, EPHA2, EPHB2, EPHB4, EPHB6, EPOR, ESAM, FAS, FCGR2A, FFAR2, FGFR1, FGFR2, FGFRL1, FPR1, FPR2, FZD1, FZD2, FZD5, FZD6, FZD8, HLA-C, HLA-DRB1, ICAM1, ICOS, IDE, IGF1R, IL15RA, JAM3, KIT, KLRB1, KLRC1, KLRC2, KLRK1, L1CAM, LAMP1, LGR4, LGR5, LIFR, LRP1, LRP5, LRP6, LTBR, MET, NECTIN3, NOTCH1, NOTCH2, NOTCH3, NRP1, NRP2, OSMR, PDGFRA, PDGFRB, PECAM1, PGRMC2, PLAUR, PLXNB2, PLXNC1, PLXND1, PTGER4, PTPRS, RIPK1, SELPLG, SEMA4C, SEMA4D, SIGLEC10, SIRPA, SLC7A1, SMO, SORL1, SORT1, TEK, TFRC, TGFBR3, TNFRSF10B, TNFRSF10C, TNFRSF10D, TNFRSF13B, TNFRSF13C, TNFRSF17, TNFRSF1A, TNFRSF1B, TNFRSF25, TNFRSF9, TNFSF10, VSIR

Column: mmc7.xlsx-Gli1KOJAK2V617F_vs_WTJAK2V617F-Ligand_protein_name
Genes (164): ADGRE5, ADIPOQ, ADM, ALOX5, ANXA1, APP, BMP7, BMPR2, C3, CADM1, CADM3, CAMP, CCL11, CCL15, CCL17, CCL18, CCL19, CCL23, CCL27, CCL3, CCL3L1, CCL4, CCL4L2, CD177, CD200, CD226, CD28, CD38, CD47, CD52, CD72, CD83, CD96, CDH1, CEACAM1, CEACAM5, CEACAM6, CEACAM8, CKLF, CLEC2D, COL11A1, COL12A1, COL14A1, COL16A1, COL18A1, COL1A1, COL1A2, COL27A1, COL2A1, COL3A1, COL4A1, COL4A2, COL5A1, COL5A2, COL5A3, COL6A1, COL6A2, COL6A3, COL6A5, COL8A1, COPA, CRLF2, CSF1, CXCL12, CXCL13, CXCL16, DLL3, EFNA5, EFNB1, ENTPD1, ERFE, ESAM, F10, FAM3C, FASLG, FGF18, FGF3, FGF7, FGFR2, FN1, GAS6, GRN, HGF, HLA-E, ICAM2, ICAM4, ICOSLG, IGF1, IL15, IL15RA, IL18, IL1B, IL1RN, IL34, IL4, IL6, IL7, ITGAL, JAG1, JAG2, JAM3, KITLG, L1CAM, LAMC1, LCK, LIF, LTA, LTB, MDK, MIF, MMP2, NAMPT, NCAM1, NECTIN1, NECTIN3, OGN, OMD, OSM, PDGFA, PDGFB, PENK, PGF, PODXL, PROS1, PTHLH, PTN, PTPRC, RPS19, RSPO3, SELL, SELP, SEMA3C, SEMA3F, SEMA4A, SEMA4C, SEMA4D, SEMA7A, SIRPG, SPN, SPP1, TGFB1, TGFB2, TGFB3, THBS1, THY1, TIMP1, TNC, TNF, TNFRSF11A, TNFRSF11B, TNFRSF14, TNFSF10, TNFSF12, TNFSF13B, TNFSF14, TNFSF9, TSLP, VCAM1, VEGFA, VEGFB, VTN, WNT4, WNT5A, XPR1

Column: mmc7.xlsx-Gli1KOJAK2V617F_vs_WTJAK2V617F-Receptor_protein_name
Genes (138): ACKR1, ACKR3, ACKR4, ACVR1, ADGRG5, ADORA2A, ADORA2B, ADORA3, ADRB2, ALOX5AP, ANTXR1, AXL, BMPR1A, BTLA, C3AR1, C5AR1, CADM1, CCR1, CCR10, CCR2, CCR5, CCR7, CCRL2, CD160, CD1D, CD200R1, CD22, CD24, CD34, CD40, CD44, CD47, CD55, CD74, CD86, CD8A, CD96, CEACAM1, CEACAM6, CEACAM8, CLEC2D, CNR2, CRLF2, CSF1R, CXCR3, CXCR4, CXCR6, DAG1, DPP4, EGFR, EPHB2, EPHB4, EPOR, ESAM, F11R, FAS, FCER2, FFAR2, FGFR1, FGFR2, FPR1, FPR2, FZD1, FZD2, FZD5, HLA-C, HLA-DRB1, ICAM1, ICOS, IDE, IGF1R, IL15RA, JAM3, KIT, KLRB1, KLRC1, KLRC2, KLRK1, L1CAM, LAMP1, LGR4, LGR5, LIFR, LRP1, LRP6, LTBR, MET, MRGPRX1, MRGPRX2, NECTIN1, NECTIN3, NOTCH1, NOTCH2, NOTCH3, NRP1, NRP2, OSMR, P2RY6, PDGFRA, PDGFRB, PECAM1, PGRMC2, PLAUR, PLXNB2, PLXNC1, PLXND1, PTGER4, PTH1R, PTPRS, PVR, RIPK1, SELL, SELPLG, SEMA4C, SEMA4D, SIGLEC10, SIRPA, SLAMF1, SLC7A1, SMO, SORL1, SORT1, TFRC, TGFBR3, TNFRSF10B, TNFRSF10C, TNFRSF10D, TNFRSF13B, TNFRSF13C, TNFRSF14, TNFRSF17, TNFRSF1A, TNFRSF1B, TNFRSF25, TNFRSF9, TNFSF10, TNFSF11, VSIR
